Paper: PMC8387273
Gene lists read by software from the paper's tables and supplementary files (Rummagene). Names were converted to human gene symbols, whatever the organism studied; row order is not kept.

Column: 395_2021_890_MOESM1_ESM.docx-0-Supplemental_Table_1_Primer_Sequences_used_for_qPCR
Caption: Supplementary file1 (DOCX 3616 KB)
Genes (5): NOS3, RPL13A, HPRT1, CYBB, PDE5A
